Paper: PMC2723131
Gene lists read by software from the paper's tables and supplementary files (Rummagene). Names were converted to human gene symbols, whatever the organism studied; row order is not kept.

Column: 1755-8794-2-47.nxml--Symbol
Caption: at least one of the ELMs shown in Figure 5 are presented in Table **2**  Interacting ProteinsACTA2ACTBACTC1CSNK2A1IFNA1, IFNA2, IFNA16IFNGNFACT1, NFACT2PIK3C2APRKCA, PRKCB1,PRKCD,PRKCE, PRKCI, PRKCQ, PRKCZMAPK1, MAP2K1, MAPK12PSMB8RPA1, RPA2, RPA3TOP1TP53IPO7RPA4
Genes (11): ACTA2, ACTB, ACTC1, CSNK2A1, IFNG, IPO7, PIK3C2A, PSMB8, RPA4, TOP1, TP53
